Gene lists read by software from the paper's tables and supplementary files (Rummagene). Names were converted to human gene symbols, whatever the organism studied; row order is not kept.

Genes (202): ABCA10, ABCA8, ABCB7, ABCC8, ABCF2, ABL1, ABL2, ACE, ACER2, ACOT11, ACP3, ACSL1, ACSM5, ACSS3, ACTL6B, ADAM23, ADAM33, ADAMTS12, ADAMTS16, ADAMTS19, ADAMTS20, ADAMTS5, ADAMTSL1, ADD2, AGMAT, AGTPBP1, AHCTF1, AK5, AKR1B10, AKR1C1, AKT1, AKT2, AKT3, ALDH1A3, ALDH2, ALG5, ALK, ALX4, AMOT, ANK2, ANKRD13D, ANKRD27, ANKRD28, ANKRD30A, ANKRD30B, ANKRD36B, ANO2, AP1B1, AP1G2, AP3B1, APAF1, APC, APLP2, APMAP, APPL2, AQP12A, AR, ARAF, ARFGAP1, ARFRP1, ARHGAP35, ARHGAP40, ARHGEF1, ARHGEF7, ARPC4-TTLL3, ASH2L, ASTN1, ASXL2, ATAD2B, ATG9B, ATM, ATP10B, ATP10D, ATP12A, ATP2C1, ATP6V0A2, ATP8B2, ATR, ATXN2, ATXN7L2, AURKA, AURKB, AXL, BAP1, BAX, BBS9, BCAS1, BCAS2, BCL2, BCL2L11, BCR, BLOC1S1, BMAL1, BMPR1B, BRAF, BRCA1, BRCA2, BRD2, BRD3, BRD4, BRF1, BRSK2, BRWD3, BSG, BTK, BTNL3, BTRC, C19orf38, C1QA, C1S, C1orf35, C9orf43, CACNA1A, CACNA1D, CACNA1E, CADM2, CAMKK1, CAPRIN1, CARS1, CARS2, CASP8, CASP8AP2, CASQ2, CATIP, CATSPER2, CBFB, CBL, CBX4, CCDC159, CCDC17, CCND1, CCND2, CCND3, CCNE1, CCT3, CCT6B, CD1E, CD274, CD300LF, CD5L, CD9, CD99, CDH1, CDH18, CDH24, CDH26, CDK11A, CDK12, CDK13, CDK14, CDK18, CDK19, CDK4, CDK6, CDK8, CDKN1A, CDKN1B, CDKN2A, CDKN2B, CDS1, CEACAM20, CECR2, CELA2B, CGN, CHD3, CHD4, CHD6, CHEK1, CHEK2, CHI3L1, CISD3, CLCN7, CLEC16A, CLINT1, CNGB3, CNKSR2, CNOT3, CNOT4, CNTN1, CNTN4, CNTN5, CNTNAP3B, CNTNAP5, COASY, COL14A1, COL16A1, COL19A1, COL1A1, COL25A1, COL4A5, COL6A5, CPA1, CRTAP, CSN3, EMSY, FIRRM, GOLM2, KASH5, LSMEM1, NOL4L, SPOUT1, TIGAR
Column: oyae047_suppl_supplementary_material.docx-0-List_of_target_region_genes

Genes (202): ADGRA3, ADGRD1, ADGRD2, ADGRG5, AGO2, ARHGAP45, BRINP3, COL26A1, COL4A6, COL6A6, CPSF3, CRYBG3, CSNK1E, CSPP1, CTCF, CTIF, CTNNA2, CTNNB1, CTSF, CYP2A13, CYP3A4, CYP4A11, CYRIA, CYRIB, CYTH4, DCLK2, DCST1, DDB1, DDR1, DDR2, DDX24, DDX3X, DEPDC4, DGKK, DHCR24, DHDDS, DHX9, DIAPH1, DKC1, DLST, DMD, DMXL1, DMXL2, DNAH10, DNAH5, DNAH9, DNAJC11, DNAJC9, DNMT3A, DNTTIP1, DOCK11, DOCK3, DOT1L, DPP10, DPP4, DRGX, DUOX1, DYSF, DZANK1, ECHDC1, EDN1, EEF1A1, EFCAB5, EFCAB6, EFCAB7, EFNA5, EGFR, EIF1AX, EIF2B5, EIF3E, EIF3I, EIF4ENIF1, EIF4H, ELAVL3, ELL3, ENPP2, ENTPD6, EPB41L2, EPB41L4B, EPHA2, EPHA3, EPHA5, EPHB1, EPS8L3, ERBB2, ERBB3, ERBB4, ERCC1, ERG, ESD, ESR1, ETNK2, ETV6, EXOC4, EXOC5, EXOC6, EXOC7, EXTL3, EYA4, EZH2, F8, F9, FAH, FAM114A2, FAM131B, FAM135B, FAM13C, FAM177B, FAM3A, FAM86B1, FAN1, FANCC, FASTK, FAT1, FATE1, FBN2, FBXW7, FCGR2A, FCGR2B, FCGR3A, FDCSP, FGFR1, FGFR2, FGFR3, FGFR4, FLCN, FLNC, FLOT2, FLT1, FLT3, FLT3LG, FLT4, FMN2, FMNL3, FNDC4, FNIP2, FOLH1, FOXA1, FOXJ2, FOXL2, FRG1, FRG2B, FRMD4A, FRMPD2, FRMPD4, FSD2, FSHR, FUBP1, FUNDC1, GAB2, GAB3, GABRD, GAD2, GALNT13, GALNT14, GATA3, GFRAL, GIGYF1, GINS4, GIPR, GKN2, GLB1L3, GLYR1, GMDS, GNA11, GNAQ, GNAS, GNPTAB, GOLGA4, GPAT2, GPATCH2, GPS2, GRIA3, GRIK2, GUCY1A1, GUCY2C, H3C2, HAAO, HAP1, HAUS5, HAUS6, HCN1, HDAC1, HDAC4, HDAC6, HECTD4, HECW1, HECW2, HGF, HID1, HLA-DRB1, HLA-DRB5, HMCN1, HNF4A, HOMER2, HPS3, HPS4, HRAS, HSPA12B, LARGE2, MICU3, MROH2B
Column: oyae047_suppl_supplementary_material.docx-0-List_of_target_region_genes_1

Genes (203): ADGRL3, CARMIL3, CEMIP, COL5A1, COL9A1, CPSF6, CRACDL, CSF1R, DRC11, ELP1, HSPD1, HYDIN, IBSP, IDH1, IDH2, IFT172, IGF1R, IGSF9, IKBKE, IL11RA, IL13RA2, IL1RAPL1, IL27RA, IL7R, IMPG1, INHBA, INPP4B, INPP5J, IRS2, ITFG2, ITGA8, ITGA9, ITIH1, ITLN2, ITM2A, ITPKB, ITPR1, JAK1, JAK2, JAK3, KCNAB2, KCNH6, KCNQ2, KDM4A, KDM6A, KDR, KEAP1, KIAA0319, KIAA1191, KIF13A, KIF1B, KIF26B, KIF5B, KIFAP3, KIFC1, KIR2DL3, KIR3DL3, KIT, KLHL1, KLHL14, KLK1, KMT2B, KMT2C, KRAS, KRT2, KRT9, KRTAP5-5, KTN1, L3MBTL1, LARP1, LCN10, LCT, LCTL, LETM1, LGALS13, LILRB3, LILRB4, LIPN, LMAN1L, LMBR1L, LPCAT4, LRBA, LRP1B, LRP2, LRP4, LRRC2, LRRC7, LRRC72, LRRD1, LRRFIP2, LRSAM1, LTBP1, LUC7L2, LUZP4, MAEL, MAGI1, MAN2A1, MAP2, MAP2K1, MAP2K2, MAP2K4, MAP3K1, MAP4K1, MAPK1, MAPK3, MAPKAPK3, MAPRE3, MAST1, MBIP, MBTPS2, MCF2L2, MCL1, MCOLN2, MDGA2, MDM2, MDM4, MDN1, MED12, MED23, MEFV, MET, METTL14, METTL5, MGAM, MICALL1, MID1, MIER2, MITF, MLH1, MLH3, MLPH, MORC1, MORN1, MPL, MRPL1, MRPL24, MRPS18B, MS4A1, MSH2, MSH3, MSH6, MSI1, MTA2, MTM1, MTOR, MTR, MTTP, MUC5B, MUS81, MYB, MYBPC2, MYC, MYCBP2, MYD88, MYH15, MYH2, MYH4, MYH8, MYH9, MYL5, MYL6, MYLK2, MYO3A, MYOM1, NACAD, NARF, NAT10, NAV3, NBPF1, NBPF10, NCF2, NCKAP1, NCOR1, NCOR2, NEK5, NELL1, NF1, NF2, NFE2L2, NIPBL, NLGN3, NLRC3, NLRP4, NMI, NOP2, NOS1, NOS2, NOTCH1, NOTCH2, NOTCH3, NOTCH4, NRAS, NRXN1, NRXN2, NT5C3B, NTM, NTRK1, NTRK3, NUDCD2, NUP205, RUBCN, TMEM131L, TMEM94
Column: oyae047_suppl_supplementary_material.docx-0-List_of_target_region_genes_2

Genes (201): COL5A2, COP1, COPA, CRKL, CSMD1, HACD3, NUP210, NUTM1, NWD1, NXF1, OBI1, OBP2A, OBP2B, OCA2, OR2T4, OR4A15, OR4C6, OR5L2, OR6F1, OSBPL10, OTOA, OTOGL, OVCH1, P4HB, PABPC4, PACS2, PAEP, PAGE1, PALB2, PARP4, PCK2, PCLO, PCNT, PCNX2, PCSK5, PCYT1A, PDCD6, PDE1C, PDE2A, PDE4DIP, PDGFRA, PDGFRB, PDIA5, PDILT, PDK1, PDRG1, PEX6, PGAP1, PHACTR3, PHF20L1, PHYH, PI4KB, PIK3CA, PIK3CB, PIK3R1, PIK3R2, PIP4K2C, PIP5K1C, PIWIL1, PKD1L2, PKHD1, PKLR, PLAC8, PLCB4, PLCZ1, PLEC, PLK2, PLOD3, PLXNA1, PMS1, PMS2, POLDIP2, POLE, POLR2J, POLR3B, POLR3GL, POLRMT, POM121L12, POTEG, PPA1, PPDPF, PPEF1, PPFIBP2, PPIL2, PPP1R17, PPP4R4, PQBP1, PREB, PREX2, PRKAA1, PRKACA, PRKAG3, PRKCD, PRKDC, PRKN, PRKX, PRRX1, PRSS1, PRUNE1, PSG2, PSG5, PSIP1, PSMB1, PSMB5, PSMC4, PSMC6, PSTPIP1, PTBP3, PTCD3, PTCH1, PTCH2, PTEN, PTGES3L-AARSD1, PTGS2, PTPN11, PTPN13, PTPRA, PTPRD, PTPRM, PYHIN1, QRICH2, RAB1B, RAB3GAP2, RAB6A, RAC2, RAF1, RALBP1, RAPGEF2, RARA, RARB, RASEF, RB1, RBM6, RBMX, RCC1, REC8, REG1B, RELN, RERE, RET, RFX3, RHEB, RHOA, RICTOR, RNF215, RNF43, ROCK1, ROS1, RPL22, RPL36A, RPS5, RPS6KA1, RPS6KB1, RPTOR, RPUSD4, RREB1, RRP7A, RUNDC3A, RUNX1, RYR2, RYR3, SAFB2, SAG, SAGE1, SAMD8, SCN10A, SCN3A, SCN7A, SCN9A, SDK2, SEC14L4, SEC24B, SEH1L, SELP, SEMA6A, SERPINA7, SETD1B, SETD2, SF1, SF3B1, SF3B3, SF3B6, SGCZ, SGIP1, SGK1, SGPL1, SH2D3A, SH3BGR, SH3PXD2A, SHISA4, SI, SIDT2, SIK3, SIM1, SIM2, SLC13A3, SLC17A6, SLC17A8, SLC25A1, SLC25A30, SLC26A3
Column: oyae047_suppl_supplementary_material.docx-0-List_of_target_region_genes_3

Genes (201): CFAP251, CFAP44, COL5A3, COPG1, CRTAM, CSMD3, SLC2A2, SLC30A5, SLC35B2, SLC35B4, SLC38A12, SLC38A4, SLC38A5, SLC43A1, SLC45A1, SLC4A10, SLC4A4, SLC5A1, SLC6A5, SLC8A1, SLCO5A1, SMARCA4, SMARCB1, SMO, SMTN, SNTG1, SORCS3, SPAG16, SPART, SPATA13, SPINT1, SPPL2A, SPPL3, SPRED1, SPTA1, SRC, SRRT, SSBP3, SSH2, ST18, ST6GALNAC1, STAG2, STAT1, STAT3, STAT4, STAT6, STK11, STK11IP, STK31, STX3, SULT1A4, SUPT5H, SUPT6H, SYCP2L, SYK, SYNE1, SYNE2, SYNJ2, TAF1B, TAF6, TARBP1, TBC1D1, TBC1D21, TBC1D3, TBC1D5, TBL1X, TBP, TBX15, TBX22, TBX3, TCF20, TCF4, TCP11, TEK, TERT, TESC, TEX35, TFDP1, TGDS, TGM2, TGM5, THBS2, THEM5, THOC1, THSD7A, THSD7B, TIMD4, TIMM44, TIMP3, TJP3, TLE1, TLL1, TMC2, TMED8, TMEM120B, TMEM132D, TMEM145, TMEM247, TMEM80, TMEM87A, TMPRSS2, TMTC4, TMX3, TNFAIP6, TNFSF4, TNN, TNNT1, TNR, TNS3, TOP1, TP53, TP53BP1, TPCN1, TPH2, TPMT, TPTE, TRIM33, TRIM51, TRIM58, TRIML1, TRIO, TRIP11, TRMT112, TRPC5, TRUB1, TSC1, TSC2, TSGA10, TSKS, TSLIG1, TSPAN12, TSR2, TTF2, TTN, TUBA3C, TUBGCP4, TUBGCP5, TYK2, TYRP1, U2AF1, U2AF2, UBASH3A, UBE2Q1, UBE4B, UCHL3, UCK2, UGT8, ULK3, UMOD, UNC13A, UNC13D, UNC5D, USP12, USP34, USP39, USP45, USP48, VAV1, VEGFA, VEZF1, VHL, VILL, VIT, VPS13A, VPS33B, VSIG4, WAS, WASL, WDR44, WDR62, WDR72, WDTC1, WLS, WSCD2, WWP2, XBP1, XPO1, XPO4, XPO5, XRCC1, ZAP70, ZC3H13, ZC3H7B, ZDHHC11, ZFC3H1, ZFR, ZMYM4, ZNF143, ZNF350, ZNF385A, ZNF414, ZNF512B, ZNF541, ZNF563, ZNF614, ZNF687, ZNF705B, ZNF705G, ZNF711, ZNF804B, ZSWIM8
Column: oyae047_suppl_supplementary_material.docx-0-List_of_target_region_genes_4

Paper: PMC11224972
